Paper: PMC9646759
Gene lists read by software from the paper's tables and supplementary files (Rummagene). Names were converted to human gene symbols, whatever the organism studied; row order is not kept.

Column: 41598_2022_22004_MOESM1_ESM.xlsx-Supplementary_Table_S1-Unnamed_3
Caption: apoptosis (B-cell lymphoma 2 (BCL2) and BCL2 Associated X (BAX)); (ii) cell proliferation (Cyclin B**1**)  Supplementary Information 1
Genes (7): BCL2, CCNB1, CYP11A1, HAS2, HSD3B1, RPL19, SCD

Column: 41598_2022_22004_MOESM1_ESM.xlsx-Supplementary_Table_S1-Unnamed_13
Caption: apoptosis (B-cell lymphoma 2 (BCL2) and BCL2 Associated X (BAX)); (ii) cell proliferation (Cyclin B**1**)  Supplementary Information 1
Genes (6): BCL2, CCNB1, CYP11A1, HAS2, HSD3B1, SCD

Column: 41598_2022_Article_22004.nxml--Gene
Caption: Gene specific primers were designed using Primer Blast software (https://www.ncbi.nlm.nih.gov/tools/primer-blast/; (Table **1**)  Primer designRPL19BCL2BAXCCNB1CX53CYP11A1CYP19A1HAS2HSD3B1SCD1
Genes (9): BAX, BCL2, CCNB1, CYP11A1, CYP19A1, HAS2, HSD3B1, RPL19, SCD
